Paper: PMC7005629
Gene lists read by software from the paper's tables and supplementary files (Rummagene). Names were converted to human gene symbols, whatever the organism studied; row order is not kept.

Column: MGG3-8-e1085-s003.xlsx-data-locus
Caption: mapping on protein‐coding genes associated with information about experimental validations and clinical features (Table **S3**)  Click here for additional data file
Genes (13): MT-ATP6, MT-CO1, MT-ND5, MT-CO2, MT-ATP8, MT-ND2, MT-ND6, MT-ND3, MT-ND4L, MT-CO3, MT-ND1, MT-ND4, MT-CYB
